Paper: PMC3123668
Source: Rummagene, which extracts columns of genes from supplementary tables. Genes are given as human symbols even where the study used another organism, and not in the table's order.

Column: v1.xml-Table_1-Gene_symbol
Genes (23): HSPA13, DUSP6, GPR87, HRK, CLGN, JUN, ATF3, TGIF1, INHBE, ARF4, RET, ANXA1, HSPA5, ANG, MEGF9, GADD45A, PHLDA1, MYBL1, EGR1, SOX11, GDF15, CAMTA2, HERPUD1
